Source: Rummagene, which extracts columns of genes from supplementary tables. Genes are given as human symbols even where the study used another organism, and not in the table's order.

Genes (38): B3GALNT1 SLC4A1 FUT3 BCAM SEMA7A BSG SMIM1 CD59 GYPC GBGT1 KEL AQP1 ART4 C4B GATA1 ACHE SLC14A1 XK C4A FUT2 AQP3 A4GALT SLC29A1 CR1 CD55 RHCE ABO RHD ERMAP FUT1 RHAG GCNT2 ABCG2 ACKR1 KLF1 CD151 CD44 ICAM4
Column: mmc2.xlsx-Supplementary_Table2-Unnamed_4

Genes (25): CR1 CD99 FUT1 XG CD55 AQP1 KEL SLC4A1 A4GALT AQP3 SLC29A1 CD151 ABO ICAM4 CD44 BSG CD59 ACHE RHAG SEMA7A ERMAP SLC14A1 BCAM RHD ART4
Column: mmc2.xlsx-Supplementary_Table6-Unnamed_2; mmc3.xlsx-Supplementary_Table6-Unnamed_1

Genes (41): ACHE FUT2 SLC29A1 GYPB CD59 ABCG2 RHAG SEMA7A GATA1 GYPA AQP3 BSG RHD GBGT1 SLC14A1 CR1 GCNT2 FUT3 KLF1 FUT1 ABCB6 SMIM1 ART4 BCAM CD44 KEL GYPC ERMAP ACKR1 CD151 ICAM4 XK RHCE CD55 GYPE XG A4GALT AQP1 CD99 SLC4A1 B3GALNT1
Column: mmc2.xlsx-Supplementary_Table11-Unnamed_6

Genes (39): RHCE ART4 CD44 ABCG2 GATA1 GCNT2 XK KEL RHAG KLF1 SLC4A1 ICAM4 GYPC CD59 CR1 ACHE CD55 AQP3 ACKR1 SLC29A1 RHD SEMA7A SLC14A1 BSG CD151 SLC35C1 AQP1 A4GALT C4B BCAM C4A GBGT1 FUT3 B3GALNT1 FUT1 FUT2 ERMAP SMIM1 ABO
Column: mmc3.xlsx-Supplementary_Table2-Unnamed_4

Genes (44): AQP1 ABCG2 GBGT1 ACHE ART4 BCAM GATA1 CD99 SEMA7A GYPC CR1 GYPA GCNT2 A4GALT ABCB6 CD55 AQP3 XG SMIM1 SLC29A1 SLC35C1 KEL ACKR1 CD44 KLF1 GYPE FUT6 TMEM50A GYPB FUT1 FUT3 CD59 ICAM4 ERMAP SLC4A1 RHCE B3GALNT1 FUT2 SLC14A1 RHAG XK RHD BSG CD151
Column: mmc3.xlsx-Supplementary_Table11-Unnamed_6

Paper: PMC8763639
